Paper: PMC9691353
Source: Rummagene, which extracts columns of genes from supplementary tables. Genes are given as human symbols even where the study used another organism, and not in the table's order.

Column: thnov12p7371s3.xlsx-p-values-Unnamed_4; thnov12p7371s3.xlsx-means-gene_a; thnov12p7371s3.xlsx-significant_means-gene_a; thnov12p7371s5.xlsx-p-values-Unnamed_4; thnov12p7371s5.xlsx-means-gene_a; and 4 more
Caption: Supplementary table 2  Click here for additional data file
Genes (104): ADGRG5, ADGRL1, ADORA2A, ADORA2B, ADORA3, ADRB2, ALOX5, ANXA1, APP, AXL, BTLA, C3, CCL2, CCL24, CCL3, CCL4, CCL5, CCR1, CD160, CD28, CD40, CD40LG, CD46, CD47, CD55, CD6, CD72, CD74, CD80, CDH1, COL11A2, COL20A1, COL27A1, COPA, CRLF2, CSF1, CSF1R, CTLA4, EGF, EPHB6, ERBB3, ESAM, F10, F11R, FAM3C, FAS, FCER2, FLT3, FN1, FPR2, GP1BA, GRN, HGF, ICAM1, ICAM2, ICOSLG, IDE, IFNG, IL15, IL1B, JAG1, KLRB1, L1CAM, LAMC1, LAMP1, LRP6, LTA, LTBR, MET, MIF, NAMPT, NOTCH1, NRG1, NRP1, PDGFB, PECAM1, PLAUR, PLD2, PLXNB2, PLXNC1, PROS1, PTPRC, PVR, SELL, SELP, SEMA4A, SEMA7A, SPP1, TFRC, TGFB1, THBS1, THY1, TNF, TNFRSF10B, TNFRSF13B, TNFRSF13C, TNFRSF17, TNFRSF1A, TNFRSF1B, TNFSF10, TNFSF12, TNFSF14, TNFSF9, VWF

Column: thnov12p7371s3.xlsx-p-values-Unnamed_5; thnov12p7371s3.xlsx-means-gene_b; thnov12p7371s3.xlsx-significant_means-gene_b; thnov12p7371s5.xlsx-p-values-Unnamed_5; thnov12p7371s5.xlsx-means-gene_b; and 4 more
Caption: Supplementary table 2  Click here for additional data file
Genes (98): ADGRE5, ADGRG5, ADRB2, ALCAM, ALOX5AP, APP, ARF1, AXL, C3AR1, CAMP, CCL23, CCR1, CCR10, CCR2, CCR3, CCR4, CCR5, CD177, CD22, CD226, CD274, CD38, CD40LG, CD44, CD80, CD86, CD96, CKLF, CLEC2D, CNR2, COPA, CR2, CSF1, DAG1, EFNB1, ENTPD1, ESAM, FAM3C, FAS, FASLG, FLT3LG, FPR1, FPR2, GRN, HGF, ICOS, IDE, IL15, IL15RA, IL18, IL1B, IL1RN, IL2, IL36G, IL4, IL6, ITGAL, JAG1, KLRG1, L1CAM, LCK, LRP1, LSR, LTB, LTBR, MIF, MS4A4A, NAMPT, NOTCH1, NOTCH2, NRG1, OSM, P2RY6, PLXND1, PTGER4, PTPRS, RIPK1, SELPLG, SEMA4C, SEMA4D, SEMA7A, SLC7A1, SORT1, SPN, TGFBR3, TNFRSF10D, TNFRSF14, TNFRSF1A, TNFRSF1B, TNFRSF25, TNFSF10, TNFSF13B, TNFSF9, TYRO3, VEGFB, VSIR, VWF, WNT4
